Paper: PMC11405269 (part 2 of 2)
Source: Rummagene, which extracts columns of genes from supplementary tables. Genes are given as human symbols even where the study used another organism, and not in the table's order.

Column: 41417_2024_785_MOESM6_ESM.xlsx-Differential_Express_Result-high_p_left_0_01_n_610_genes
Genes (589): COL6A2 PPP1R12C MRPL16 VSIG10L MDP1 UBE2Q1 DGKA LRRC41 LRRC47 GSDMD GRK2 MAD2L2 CSNK1G2 PAEP FIBP YPEL3 CCDC12 CPSF7 WIPI2 U2AF2 PPP1R13L NSFL1C SUPT5H GPKOW NDUFB4 EML3 FAAP20 PLEKHM2 GSK3A SRPRA ENSA KDM8 RBX1 TBC1D10A ABHD16A CATSPERQ RNF126 DHRS4 MAN1C1 BRF1 ZBTB17 SVBP RAB11B JUP GTF2A2 FBXL6 CASTOR1 ATG4D A1BG CHMP7 MIB2 STX5 NIT1 UBAC1 TLNRD1 TBC1D10C GPR137 IDH3B KIF3C AP5S1 DHX16 GUK1 TMEM101 DVL1 PARP10 PPP2R1A TIGD3 CFL1 PIH1D1 XAB2 MRPL28 CLPP RNF5 ACO2 TSR2 MRPL49 PSMB8 TMCC2 IFI6 SCYL1 WDR54 PIN1 RPL36 GRAMD1A PSMF1 ULK3 POLD4 RUNX3 RBM42 DNASE1L1 MT2A MFAP2 NLRX1 SIPA1 EGFL7 AURKAIP1 SGTA C6orf136 RNF26 USP11 SEPTIN9 IGFBP4 PEF1 CLPTM1 MUTYH MTA2 CBLN3 MACROD1 NUDT22 H1-10 GFUS FERMT3 HSD17B6 PINK1 NR1H2 THAP3 CD79B WDTC1 NDUFAF3 PSME1 NDUFA11 TMEM39B TESK2 ATP5PF CDK2AP2 CSNK2B PQBP1 ADIPOR1 TADA3 PMF1 LYPLA2 SCNN1A NUDC CAPZB PFKM EIF3G MTX1 CARM1 TRAPPC12 MRTFA PLIN3 MBOAT7 ERGIC3 PTRHD1 SHFL URM1 FAM110A ARL2 STK40 POLR2C PLCG1 TINF2 PRKD2 NRM B4GALT3 ROBO4 DDA1 MAPK8IP3 ALDH16A1 PRAF2 CPTP UBA1 TMEM143 PACS2 STIM1 HSPBP1 DPF2 SNRPC CDIPT STRN4 PPP1R14B FDX2 CD300A SNPH ZDHHC16 MRPS18A GATD3 XRCC1 ZFPL1 VPS52 MAP4K1 MRPS15 TRIM41 MVB12A CD74 MVD RAB1B ARHGAP9 FXYD5 AAAS FKBP1A TRIR CYTH1 SPINT2 RPS9 DGUOK ATOSB PPP1R3F STK25 RER1 FKRP WDR13 MAP7D1 ATP5MJ GAS2L1 VWA5B2 SERPINB6 TRNAU1AP MFNG AP2A1 RNF167 COMMD4 NOSIP YIPF3 GSS SH2D3C KLC4 MTCH1 MRPL9 MYL6B UBXN6 DYNLRB1 LSP1 SIAH2 MAPK3 CTNNBIP1 PIM3 ARFGAP2 UCP2 PRX ST3GAL1 SHARPIN KLHDC3 RAD23A DNTTIP1 VRK3 EMD ZNF444 MED29 AKT1S1 CRTC2 FLOT1 R3HCC1 PODNL1 SUMO3 CIC FAU PSMB2 COL11A2 MPI B3GALT6 SELENOH CYB5R3 HDAC7 SNX15 DMPK DEDD C19orf53 DNAJC8 FBXL19 WASF2 CHODL RXRB S1PR4 AGPAT3 RBCK1 NDUFV1 ABCD1 LRRC24 SCAND1 PEX6 SMPD2 CSK DDAH2 TRPC4AP PAF1 ATP5MG BLCAP EPN1 FLT3LG AAMP LIN37 DCTN1 BSPRY PAFAH1B3 MEA1 UXT TMEM141 TMEM86B MRPL53 FBRS KCNMB4 PFKL POLG RPS6KB2 MZT2B ZGLP1 SF3B5 NELFE PSENEN DNAJC4 STARD10 ZNF362 WHRN NUDT8 CD79A MRPL34 POLR2J UBE2J2 FAAH POLL USP21 NUCB1 GNB1 WBP2 MRPL2 MRPL54 PTPA ERG28 CMTM3 CNOT3 MAP3K11 HNRNPUL1 BAG6 PXMP2 MTMR14 UBL7 CKLF NFKBIL1 HSPA2 C19orf47 CD200 FOXRED1 SUN2 PPP1CA SNRPA LMAN2 MUS81 PLA2G6 BCL2L12 UNC45A OTUB1 MXD3 GRINA NCAPH2 AGPAT1 ATG13 PCDHGA7 WDR24 OPTN DDN PCIF1 ARRDC2 SLC35E4 VPS26B UBE2V1 PPP1R18 PPP5C C1orf50 TNIP1 UBE2M MED16 MED26 CTDSP1 PEX14 PTTG1IP NCDN MRPS18B KAT5 IGFBP6 ZBTB22 TLE5 SLC9A1 TXNRD2 CCDC9 CYP4F11 SLC39A4 ACOT2 TBX6 UBALD2 TM9SF4 ZNF821 TAPBPL MXRA8 OTUD5 RTF2 GNL1 C11orf68 TNXB EIF4EBP1 USF2 ARHGEF2 MYLK2 MOB2 COMMD7 NRL OGG1 BABAM1 TAPBP SNX17 PRDM8 MARK4 APOBEC3C DENND6B DRAP1 HLA-E ZDHHC24 EEF1D NECTIN2 BRME1 ETFB FRMD8 DCAF15 XKR8 WBP1 HAX1 TTC31 PBX2 RELA MLF2 AP1M1 ACTMAP GPANK1 RPS15 APBA3 HPCAL1 BCL7C ELOF1 CLTB PRICKLE3 PYCR2 ADAMTS10 RSPH1 SZRD1 UBA52 UBXN1 DBP THOP1 GLRX5 BAD ZNF777 PRRT1 DYRK4 DEDD2 FKBP2 TPD52L2 PSMB4 GPSM3 PEX16 OST4 EIPR1 ENG NAPA IFITM1 IDH3G PACS1 TMEM185A TBC1D17 DHPS FMNL1 ZFYVE1 FIZ1 ABHD17A AIP AXIN1 PRPF6 MPC2 TMEM109 ILKAP RPL28 ENTREP3 AP1B1 ZFYVE19 NDUFB11 HTRA2 BSCL2 GPATCH3 PEX39 ACR PANK4 SHANK3 TIMM10 BRMS1 DDT AP2M1 NDUFS3 SMOX ZNRD2 APH1A ATP5F1D CALM3 PRKCQ P3H1 SLC37A1 RAD9A ACOT8 TFPT RETREG2 PPP2R5D SLC25A39 EFEMP2 TSEN34 TAP1 ROM1 NFYC SREBF2 STARD3 REXO1 PIMREG PROSER2 CAPN1 CNFN HECTD3 CHST7 TBC1D22A RIBC2 GTF2F1 GTPBP2 SGF29 CDC34 MAF1 SART1 NDUFB7 REEP4 EZR POLR2I TTC7A TXN2 EEF1G H2AX SF3A2 ATG9A SIRT2 CLSTN1 SNRPB SIRT6 NRXN2 PRR29 MAP2K2 GJA4 LDLRAP1 TPGS1 RHOC RALY CNPPD1 SIX5 CPNE1 MZT2A FKBP8 ABTB1 IDH2 UBE2L6 RILP C17orf100 MUL1 SYVN1 MBD3 MRPL37 CBR1 SDHA VPS4A ELOVL1 R3HDM4 GDI1 SLC44A2 SF3B2 MCRS1 UBE2S GMFG RNF215 KDELR1 SH3TC1 TUBA1A LSM7 SMAGP LSM2 UROD HDGFL2 ATP5IF1 TACC3 NDUFA7 KCNN4 TBC1D25 COX6B1 DCTN2 RAD9B OSGEP HSF1 MANBAL

Column: 41417_2024_785_MOESM6_ESM.xlsx-Differential_Express_Result-Merged_high_and_low_n_1226_genes
Genes (1180): ELMOD2 DDX47 ZNF799 RBM42 HTRA2 LRRC17 IGFBP4 MAPK8IP3 WASF2 USP21 PUM3 ANKHD1 HERC4 CDK2AP2 VRK3 MAPK3 BCL2L12 LMBR1 STAR MTMR14 DHX36 TRIR MAN2A1 SMCHD1 PEX16 GFM2 DNAJC25 SLC39A6 BCL7C UCP2 POLR2I DIAPH2 TPP2 RPS6KA5 MRPL49 VPS54 MRPS15 TUBGCP5 TMPPE RCOR3 PPP2R5D TPGS1 DYNC2LI1 NFE2L2 WAPL UBE2L6 ATP5MJ ZNF19 TIMM10 LRRC24 PPP1R12C UBE2K NKTR CSNK2B ANGEL2 ACSM3 GRAMD1A THUMPD3 TTC31 CNPPD1 AP2M1 PNPT1 TMEM185A MTARC1 RSPH1 OTUD6B AP1M1 P3H1 GPD2 RASAL2 NLN CEP76 DVL1 PPTC7 MSH3 NUFIP2 MLH3 TMED5 GFUS NUDT13 U2AF2 KMT2C KCNMB4 SLC33A1 TFAM ACO2 ZFYVE19 ZNF761 MRPL34 POGLUT1 SNX17 GK5 CSNK1G1 BBS10 XPR1 RUNX3 MBTPS2 SLC35A3 PRRT1 GPR137 WT1 ENSA SMAGP MXD3 GPANK1 NT5C2 PSMF1 MAP2K4 FOXN2 VSIG10L IFI6 ALKBH8 PACS2 BLCAP ARIH1 EEF1D NLRX1 BLM LYPLA2 NCDN FKRP GPR180 TP53BP2 SIX5 ACTR8 NDUFA7 LARP1B NDUFS3 RMP64 NUP107 PLA2G6 SNPH ARL1 SGF29 UROD ABCC4 THAP3 ZNF442 NHLRC3 SYN1 ATOSB RNF26 AKT1S1 IMPA1 NR1D2 ROM1 B4GALNT4 ATR CHMP7 NLK HSPA2 MXRA8 LMLN PPHLN1 LRRC4 TMEM184C CLTB BRMS1 MRPL2 KIF3C RNF126 EDEM3 FAAP20 UFM1 ZNF518A AP1B1 TRPC4AP R3HCC1 MSANTD4 FSD1L DCUN1D2 KLHL11 HEATR5A ZNF714 MOB2 TADA3 COMMD4 ZBTB22 SLF1 SUMO3 ARFGEF1 PCSK5 IGSF10 SLC39A4 SELENOH ATP13A3 MEA1 STK40 ATP9B PRMT3 MFNG SIPA1 DHX15 DBR1 FBXL19 SF3B2 RPP14 UHRF2 UEVLD PCDHGA7 MAP3K11 ATG4D HDGFL2 ZNF654 C2CD5 MAD2L2 WBP2 PANK1 ZNF791 SNX15 CLN5 G3BP1 NAA35 ELP1 GPD1L FXYD5 IDH3G UBL7 UTP23 RHOC RNF141 NCBP3 HPS5 CEP44 GUK1 ZBTB6 BSCL2 NAA25 GMFG MKLN1 DGUOK HAVCR1 KBTBD2 MCTS2 RPS6KB2 FKBP8 USPL1 TSEN2 RNFT1 POLG ZBED8L AASDH NOCT MRPL9 CPSF7 PBX2 TINF2 PPP1CA CCDC47 UNC45A NECTIN2 SNRPC GRPEL2 SOX8 TLNRD1 STAM2 PPP1R14B PAQR3 C5 DCUN1D1 MPHOSPH10 ACTR6 URM1 WASHC5 ZNF35 H2AX CIC MAP2K2 TRAPPC12 ABCD1 TRIM41 RTF2 AVL9 CBLN3 ZDHHC24 KLHL9 PTRHD1 PHKB IGFBP6 MTA2 ABHD16A ENG MAP3K1 CDIPT GJA4 ZSCAN29 KANSL2 RCHY1 RPL36 COL11A2 ZNF638 LONP2 PQBP1 G3BP2 CALM3 MLLT10 ZKSCAN1 PFKM FRMD8 UBA52 UTP15 KDELR1 CARM1 RAB11B NUDT9 MED29 APBA3 ADAMTS10 TPD52L2 CUL2 ENTPD7 COMMD7 ZNF140 DCAF1 MFAP3 ATP5MG SRPRA EGFL7 CUTC NMD3 RINT1 ZNF624 STARD10 OTUB1 BBS2 PTTG1IP C19orf53 AGL RPS6KB1 ZGLP1 HSF1 TYW1 ZNF23 PIK3CB ZNF281 PYCR2 PROSER2 PRX MRPL54 SZRD1 ZNF480 ZCCHC4 LTV1 RNF167 XKR8 SLC25A39 P4HA1 XRCC2 PSTPIP2 WIPI2 QTRT2 ELOVL1 RALGPS2 NAPA CD79B TLE5 WDR36 GPATCH3 PIGN ZMYM4 PIBF1 PYROXD1 TSLIG3A MTFR1 RALY TMA16 TRAPPC11 SNAPC1 PIKFYVE IDE SGTA B3GALT6 DDT ANKRD46 NAA16 SF3B5 ZNF33A NSF PARP10 FAM13B RAD23A ATP5IF1 OGG1 BLTP3B RXRB TRNAU1AP WDR43 SCAND1 HACL1 MED26 ZNRD2 PRICKLE3 CCDC12 AGPAT3 ZCCHC2 ZNF821 TBC1D22A DGKA OTUD5 PRR14L CLOCK PLCG1 TRMT10A NKRF ZFPL1 SPCS3 HEMK2 ZNF655 SUV39H2 CTDSP1 SCNN1A CFL1 ST3GAL1 SNRPA NUCB1 GTF2H2C GTF2I GRK2 GSS METTL2B RMND1 MPI MAP3K2 EIF3G YPEL3 DDX20 FERMT3 DLG1 GAS2L1 BABAM1 GBE1 SLC25A46 STX5 ZNF215 ATP11A BAZ2B NDUFB11 PCYOX1 AAAS GTF2A2 RABL3 TIGD3 DNTTIP1 BRME1 USP11 TAPBPL SPART NPEPPS PMF1 PEX14 WBP1 PPP1R18 MBOAT7 RIBC2 CLEC10A LNPK DTWD2 AP1AR SHANK3 ZBED5 ATG12 KPNA3 MRPL37 UBA1 GPKOW CDC34 BRF1 PAFAH1B3 LIN37 AGPAT1 GDI1 BRCA1 XRCC1 TBC1D10A SH2D3C FKTN PANK4 NDUFAF3 NHSL1 FBXL6 ATP2C1 PEX39 TACC3 DDX42 PPP1R13L MFAP2 SIRT6 TGFBR1 UBE3C DCUN1D4 CCDC126 PFKL FLT3LG EEF1AKMT2 PIM3 USP47 PEX6 EPN1 LRRC47 PURB PXMP2 ABHD3 PEX1 PPA2 ANGPTL1 TTC7A NOSIP CTNNBIP1 LIFR SGK3 TMEM141 LSM7 RNF5 SREBF2 POLR2B PLEKHM2 DOP1B SLC9A1 ZBTB34 SLC37A1 CAPZB GSPT1 VWA5B2 HSD17B6 METTL25 SMOX DHPS OST4 MRPL32 SLC46A3 MZT2A WHRN CEP135 ADAM17 MSL2 PRKCQ HDAC7 ZNF765 ERI1 TMEM86B TLCD3A RAD50 UBE2Q1 SLC30A9 FAM20B APOLD1 SEC23IP GATD3 DDA1 MYL6B ETFB TMEM101 POLL DNAJC4 TFPT PAF1 MTCH1 DHX16 RSBN1L DDAH2 ZNF25 AP3M1 SUPT5H SPOPL PI3 R3HDM4 HPS3 MZT2B FMNL1 MARK4 FIZ1 PRPF6 ARL13B SPG11 STRN4 POLR3B MIOS C11orf68 RANBP6 VCPIP1 NOL8 TADA1 ELF2 ZNF398 KRCC1 GRINA KLHL42 MAP2 TNXB XAB2 MED16 SCYL1 ZCWPW2 RILP METTL15 KLHL8 PAEP ACR SLC35E4 ETV5 ZNF444 ERG28 ZNF813 FBRS SNRPB SART1 IKZF5 GTPBP4 SERPINB6 KCTD20 FNDC3A MAN1C1 DNAJC8 DEDD B3GALNT2 ZFYVE1 PIN1 PRR29 NUP98 SIAH2 SLC19A2 FNDC3B TAX1BP1 CHODL NIT1 TM9SF3 A1BG RPS15 CEP78 C17orf100 GSK3A TXNRD2 TNPO3 UBE2J2 MVD SYNRG CMTM3 CLPP FAAH API5 DNAJC16 SLC24A4 PIK3C2A IPO8 STIM1 TMEM192 BOD1L1 LAMP2 ADIPOR1 RNF6 MINDY3 HEATR1 PTER DNASE1L1 TSR2 HPCAL1 MKKS ATP5PF NOC3L YES1 PSMB4 VPS53 FOXRED1 TNKS2 WDR11 REXO1 PEX2 GTPBP2 CXCL11 MRPS18B SLC30A7 ARL2 NDUFB4 USF2 KIAA1958 APOBEC3C IDH3B PIMREG LARP4 UBXN6 SRPRB ZNF41 H1-10 KAT5 NLRP2 JUP SCAF11 SH3TC1 COL6A2 SLFN11 TSEN34 DBT TGDS NDUFV1 NDUFB7 C19orf47 GNL3 JAG1 BRIX1 CHST7 CDC14A WDR5B EPM2AIP1 ZC3H14 TAP1 ABITRAM BTBD8 NRM MTERF1 PACRGL CFL2 TRMT13 ZNF148 NCAPH2 NDUFA11 DMPK TBK1 ZNF362 WDR24 WASHC4 LDAH PRAF2 ACOT8 WDTC1 CYB5R3 PPP2R1A SMC6 ARHGEF2 ANAPC4 EZR FLOT1 DEPDC4 DRAP1 ZDHHC13 HELQ BCLAF1 PTPA GEN1 SEC24D APAF1 ACACA SHFL ITGB8 TBX6 CAPN1 SIRT2 RPL28 ZNF700 KMT2E TTC17 USP4 ADPRHL1 ZNF777 ANKRD17 NOM1 CPTP ATP5F1D ZNF267 MUS81 DEDD2 B4GALT3 UTP20 SLX4IP PACS1 SRPK1 MTX1 PLAA DDX60L POLR2C BRD10 PARP4 CPNE1 GPATCH2 CSNK1G2 NFYC PDCD6IP TPR AIP TBC1D5 MVB12A ARRDC2 SHLD2 AP1G1 TMEM39B EMD PMS1 SEMA5B TBC1D10C CASTOR1 MAK16 NCBP2 RBBP8 EIF4EBP1 ZBTB17 UBA6 CSK RP2 SERTAD2 GLRX5 OPTN ZNF33B ARFGAP2 AFF1 WDR54 RASGRP3 SEPTIN9 TBC1D17 SPTY2D1 VPS52 KBTBD7 C1orf50 SF3A2 PPP3CB SNX14 ZBTB11 HSPBP1 ZNF195 DENND6B RASA2 UBE2M TAF2 SMARCA2 MDP1 KBTBD6 ANXA3 ZNF562 UXT BAD LIG3 NFKBIL1 UBAC1 RPS9 XPO4 ANKRD11 MACROD1 THOP1 MAP4K3 IFITM1 RELA KRR1 C6orf136 TRA2B DPF2 EIF3A HECTD3 IPO7 MAP4K1 MT2A CASD1 SUDS3 NSFL1C PSMB8 ALDH16A1 ZNF518B WDR13 MRPS18A MLF2 ARHGAP9 TMX3 LPCAT2 LGALS8 MUTYH SLC26A2 CD200 OMA1 ETNK1 RPS6KC1 BSPRY RNF215 ECM2 CNFN ROBO4 REEP4 CROT MANBAL CCDC88A DDX50 CYTH1 SRPK2 GPSM3 LRRC58 TUBD1 TNPO1 ALCAM FDX2 TRIM13 ELOF1 SMC4 CD74 LSM2 LRRC41 UBE2S PSMB2 TM9SF4 CCAR1 TOMM70 CYP7B1 YTHDF3 ZNF37A AP2A1 ATG9A TBCCD1 TTC27 DYNLRB1 KLHL15 VPS41 MRPL16 HLA-E METTL14 TMEM109 COX6B1 ABCE1 MRPL28 MPC2 ZNF230 STAU2 ANKRD26 ZNF14 TUBA1A APH1A USP53 CEP162 DPY19L3 RBX1 HAUS6 CKLF SUN2 ACTMAP LSM11 NRL CRTC2 SLMAP DNAJC3 SCYL2 GPR34 TMEM168 KCNN4 CNOT3 LMAN2 RBCK1 MGA E2F6 CPD MAP7D1 FBXO22 GNB1 DCTN2 TAPBP ZDHHC16 FAR2 MRTFA AAMP GALNT11 MIB2 NR1H2 ABTB1 HNRNPUL1 EXOC6 SPINT2 SDAD1 RAD9A AP5S1 ACOT2 MIB1 KLC4 NIFK DNAJC24 KIAA0232 CCDC125 SLC44A2 DPY19L1 STXBP5 IFT88 ABCA13 EFEMP2 RAB1B MYLK2 AKAP9 OSGEP PRDM8 UBE2W DCLRE1C NCR3LG1 PIH1D1 TNIP1 NRXN2 TET2 ULK3 EEF1G DBP PPP4R2 UBALD2 AKAP10 RAD9B SCAMP1 MTR AXIN1 PSENEN GSDMD SLC35B4 S1PR4 BAZ1A CATSPERQ ZNF684 ARL15 ERGIC3 SMC5 MRPL53 PEF1 FAM185A INTS7 RAB11FIP2 SYVN1 KIF3A POLR2J GPR141 PPM1B KDM8 VPS26B IDH2 TCAIM KLHDC10 SHARPIN MTAP KPNA4 SMPD2 COG6 CLINT1 DDX52 GTPBP10 TMX1 TMEM33 TCAF1 PDSS2 MCRS1 CLASP2 COPG2 TTC14 DCTN1 EPB41L5 SLC7A11 ICA1L ENTREP3 ZDHHC21 TRIM33 FAU CRCP KCNRG MTMR9 NAA15 PODNL1 CCDC66 ZNF280C RNF146 XPOT FTO PSME1 DDX21 GMCL1 CPAP HACD4 NUDC TXN2 DYRK4 KLHDC3 PCNX1 FBXW2 FIBP USO1 SPATA1 POLR3G SLC9D1 CEP63 FAM110A MUL1 TOPORS NUDT8 PMFBP1 TRMT5 TMTC2 PPP5C FKBP2 PPP1R3F FKBP1A DDN CD300A GTF2E1 UBXN2B IFT74 ZNF507 SPIN4 CDV3 VPS4A KBTBD3 PRR15L FAM149B1 TMEM143 SVBP PRKD2 OCRL POT1 TESK2 ZNF441 ZC3H8 HIBCH UTP3 STXBP4 IFRD1 POLD4 NUDT22 UBXN1 CBR1 BTBD1 LSP1 ARL6 RLIG1 FBXO28 TBC1D25 MAF1 OTUD4 ANO6 CCDC9 DGKG CEP290 PCIF1 PINK1 HSPH1 NELFE DCAF15 GTF2F1 CLSTN1 DHX32 GXYLT1 SDHA BAG6 DMXL2 ILKAP ZMYM2 GNL1 ATG13 COG5 CD79A EIPR1 STARD3 RIN2 ABHD17A ORC5 MBD3 CLDN12 MAN1A2 EED YIPF3 ACBD5 CDK13 CHM TMCC2 THUMPD1 AURKAIP1 YWHAG RER1 DHRS4 SLC35B3 TTF2 PIK3R4 TAOK3 HAX1 CLPTM1 LDLRAP1 ZNF780A TRMT10C GOLGA4 SAR1A STK25 EML3 UBE2V1 CYP4F11 SACM1L PLIN3 LIAS RETREG2
